Paper: PMC4849468
Gene lists read by software from the paper's tables and supplementary files (Rummagene). Names were converted to human gene symbols, whatever the organism studied; row order is not kept.

Column: npjschz201550.nxml--Gene_name
Caption: 2. The comparison T6-NR/T0-NR identified 58 differentially expressed proteins, which covered eight biological processes (**Table 3**)  Differentially expressed proteins in non-responders before and after 6 weeks of antipsychotic treatmentCHGACORO2ACYR61EFCAB6FARP2MUC16OR4K13PRKXRNF111SEPT07_SNX17TEX14TGFB1I1WEE1THSD7AMLH3PARP2DDX46DNMT1MYOCDPCBP2ZC3H13ZFHX4ZNF215ABCA13ALBAPOA4APOBGOLGA4SEC14L4SYN3VDAC1VOPP1ECM1KIF17KIF3AMVPMYBPC1TUBG1APCSCLPXF9PROS1UBE2QL1C2UTYTTNKIAA1109C9orf117CCDC71ECT2LFDX1LFIGNL2GDPD5NT5C3BSPTY2D1TMCO2WDR11
Genes (57): KIF3A FARP2 MYBPC1 ZNF215 CCDC71 PCBP2 ECM1 PARP2 SYN3 FDX2 TMCO2 THSD7A ZC3H13 FIGNL2 ALB SEC14L4 VOPP1 ZFHX4 MYOCD WDR11 TTN ABCA13 CFAP157 MVP NT5C3B MUC16 CHGA TUBG1 APCS CLPX DDX46 GOLGA4 VDAC1 F9 UBE2QL1 BLTP1 C2 RNF111 APOB KIF17 CCN1 WEE1 CORO2A APOA4 GDPD5 OR4K13 SNX17 UTY SPTY2D1 TEX14 PRKX EFCAB6 PROS1 DNMT1 ECT2L MLH3 TGFB1I1
